Paper: PMC10244587
Source: Rummagene, which extracts columns of genes from supplementary tables. Genes are given as human symbols even where the study used another organism, and not in the table's order.

Column: VJGB-27-2328.pdf-2-mtDNA; VJGB-27-2328.pdf-2-mtDNA_1
Genes (9): C2, MT-ATP6, MT-ATP8, MT-ND1, MT-ND2, MT-ND3, MT-ND4, MT-ND4L, MT-ND5
